Paper: PMC11955590
Source: Rummagene, which extracts columns of genes from supplementary tables. Genes are given as human symbols even where the study used another organism, and not in the table's order.

Column: fphar-16-1553536.nxml-TABLE_1-Sequencing_panel
Genes (15): CYP1A2, CYP2A6, CYP2B6, CYP2C19, CYP2D6, CYP2E1, CYP3A4, CYP4A22, DPYD, NAT1, SLCO1B1, SULT1A1, TBXAS1, UGT1A1, UGT1A4

Column: fphar-16-1553536.nxml-TABLE_1-Clinical_exome_sequencing_data
Genes (24): CYP1A2, CYP2A6, CYP2B6, CYP2C19, CYP2D6, CYP2E1, CYP2J2, CYP2S1, CYP3A4, CYP3A5, CYP4A22, DPYD, GSTM1, IFNL3, NAT1, NUDT15, PTGIS, SLC15A2, SLCO1B1, SULT1A1, TBXAS1, UGT1A1, UGT1A4, VKORC1

Column: fphar-16-1553536.nxml-TABLE_1-Whole_exome_sequencing_data
Genes (9): CYP2J2, CYP2S1, CYP3A5, GSTM1, IFNL3, NUDT15, PTGIS, SLC15A2, VKORC1

Column: fphar-16-1553536.nxml-TABLE_1-Whole_exome_sequencing_data_exclusively
Genes (28): ABCG2, CFTR, CYP19A1, CYP1A1, CYP1B1, CYP26A1, CYP2A13, CYP2C8, CYP2C9, CYP2F1, CYP2W1, CYP3A43, CYP3A7, CYP4A11, CYP4B1, CYP4F2, G6PD, GSTP1, NAT2, POR, RYR1, SLC22A2, SLCO1B3, SLCO2B1, TPMT, UGT2B15, UGT2B7, XPC

Column: fphar-16-1553536.nxml-TABLE_2-Optimal_annotation_both_PharmCAT_and_Stargazer
Genes (9): ABCG2, CACNA1S, CYP2C9, CYP3A5, G6PD, IFNL3, NUDT15, TPMT, VKORC1

Column: fphar-16-1553536.nxml-TABLE_3-Clinical_and_whole_exome_sequencing
Genes (7): ABCG2, CYP2C8, CYP2C9, G6PD, RYR1, SLCO1B1, TPMT

Column: fphar-16-1553536.nxml-TABLE_3-Whole_exome_sequencing
Genes (13): CACNA1S, CFTR, CYP2B6, CYP2C19, CYP2D6, CYP3A4, CYP3A5, CYP4F2, DPYD, IFNL3, NUDT15, UGT1A1, VKORC1

Column: fphar-16-1553536.nxml-TABLE_5-Gene; DataSheet1.xlsx-8_Phenotypes_num-Gene
Genes (29): ABCG2, CFTR, CYP19A1, CYP1A2, CYP2A13, CYP2A6, CYP2B6, CYP2C19, CYP2C9, CYP2D6, CYP2F1, CYP3A43, CYP3A5, CYP4A11, DPYD, G6PD, IFNL3, NAT2, NUDT15, POR, PTGIS, SLCO1B1, SLCO1B3, SULT1A1, TBXAS1, TPMT, UGT1A1, UGT1A4, VKORC1

Column: Table1.docx-1-Pharmacogene; DataSheet1.xlsx-7_Diplotypes_and_phenotypes-Gene
Genes (50): ABCG2, CFTR, CYP19A1, CYP1A1, CYP1A2, CYP1B1, CYP26A1, CYP2A13, CYP2A6, CYP2B6, CYP2C19, CYP2C8, CYP2C9, CYP2D6, CYP2E1, CYP2F1, CYP2J2, CYP2S1, CYP2W1, CYP3A4, CYP3A43, CYP3A5, CYP3A7, CYP4A11, CYP4A22, CYP4B1, CYP4F2, DPYD, G6PD, GSTP1, IFNL3, NAT1, NAT2, NUDT15, POR, RYR1, SLC15A2, SLC22A2, SLCO1B1, SLCO1B3, SLCO2B1, SULT1A1, TBXAS1, TPMT, UGT1A1, UGT1A4, UGT2B15, UGT2B7, VKORC1, XPC

Column: DataSheet1.xlsx-1_HWE-Gene
Genes (50): ABCB1, CFTR, CYP19A1, CYP1A1, CYP1A2, CYP1B1, CYP26A1, CYP2A13, CYP2A6, CYP2B6, CYP2C19, CYP2C8, CYP2C9, CYP2D6, CYP2E1, CYP2F1, CYP2J2, CYP2S1, CYP2W1, CYP3A4, CYP3A43, CYP3A5, CYP3A7, CYP4A11, CYP4A22, CYP4B1, CYP4F2, DPYD, G6PD, GSTM1, GSTP1, NAT1, NAT2, NUDT15, POR, PTGIS, RYR1, SLC15A2, SLC22A2, SLCO1B1, SLCO1B3, SLCO2B1, SULT1A1, TBXAS1, TPMT, UGT1A1, UGT1A4, UGT2B15, UGT2B7, XPC

Column: DataSheet1.xlsx-3_WES-Gene
Genes (18): CYP1A2, CYP2A6, CYP2B6, CYP2D6, CYP2E1, CYP2J2, CYP2S1, CYP3A4, CYP3A43, CYP3A5, DPYD, IFNL3, NUDT15, SLC15A2, TBXAS1, UGT1A4, UGT2B15, VKORC1

Column: DataSheet1.xlsx-4_CES_WES-Gene
Genes (25): ABCG2, CYP19A1, CYP1A1, CYP1B1, CYP26A1, CYP2A13, CYP2C8, CYP2C9, CYP2F1, CYP2W1, CYP3A7, CYP4A11, CYP4A22, CYP4B1, G6PD, GSTP1, NAT1, NAT2, POR, SLC22A2, SLCO1B3, SLCO2B1, TPMT, UGT2B7, XPC

Column: DataSheet1.xlsx-6_N_diff_var-Gene
Genes (51): ABCG2, CFTR, CYP19A1, CYP1A1, CYP1A2, CYP1B1, CYP26A1, CYP2A13, CYP2A6, CYP2B6, CYP2C19, CYP2C8, CYP2C9, CYP2D6, CYP2E1, CYP2F1, CYP2J2, CYP2S1, CYP2W1, CYP3A4, CYP3A43, CYP3A5, CYP3A7, CYP4A11, CYP4A22, CYP4B1, CYP4F2, DPYD, G6PD, GSTP1, IFNL3, NAT1, NAT2, NUDT15, POR, PTGIS, RYR1, SLC15A2, SLC22A2, SLCO1B1, SLCO1B3, SLCO2B1, SULT1A1, TBXAS1, TPMT, UGT1A1, UGT1A4, UGT2B15, UGT2B7, VKORC1, XPC
